Gene lists read by software from the paper's tables and supplementary files (Rummagene). Names were converted to human gene symbols, whatever the organism studied; row order is not kept.

Genes (15): GYS1 WASF2 SLC7A11 RPN1 SLC3A2 RAC1 NDUFA11 SLC2A1 ABI2 NUBPL NDUFS1 BRK1 CYFIP1 OXSM NCKAP1
Column: 12672_2025_2053_MOESM2_ESM.xlsx-S3-Table_S3_The_association_between_DRG_expression_and_drug_sensitivity

Genes (16): NUBPL CYFIP1 GYS1 SLC2A1 ABI2 SLC7A11 WASF2 BRK1 ID1 SLC3A2 OXSM NDUFA11 RAC1 NCKAP1 RPN1 NDUFS1
Column: 12672_2025_2053_MOESM2_ESM.xlsx-S4-Table_S4_Univariate_Cox_regression_analysis_of_DRGs_in_PAAD_patients

Paper: PMC11904034
